Gene lists read by software from the paper's tables and supplementary files (Rummagene). Names were converted to human gene symbols, whatever the organism studied; row order is not kept.

Genes (10): CCL2 CXCL10 CXCL8 IL10 IL17A IL36RN IL4 IL6 TNF VEGFA
Column: fvets-12-1583858.nxml-Table_1-Unnamed_0

Paper: PMC12097277
